Source: Rummagene, which extracts columns of genes from supplementary tables. Genes are given as human symbols even where the study used another organism, and not in the table's order.

Genes (161): AATF, ACVR2B, ADAMTS6, ADI1, AHCY, AIFM2, AK5, ALCAM, ALMS1, ANGPTL1, AP3B2, ARAP3, AREG, ATP5F1A, ATP5PF, ATP8A2, AURKA, BABAM2, BCAS2, BLM, BLMH, BRD3, BRD7, C1QBP, CA10, CBR1, CCNB2, CCT4, CCT5, CCT6A, CCT8, CD151, CD55, CDH5, CDIP1, CHODL, CHST8, CKS2, CNDP2, CNOT11, COIL, COL4A5, COL4A6, COPS3, COQ7, CPOX, CRLS1, CRMP1, CTBP2, CTNNB1, DACH1, DAZAP1, DCAF7, DCTD, DDX4, DGKZ, DROSHA, DTL, EIF3H, EPB41L3, ERH, EXO1, FABP6, FABP7, FAIM2, FANCG, FHIT, FKBP4, GAR1, GATA5, GCSH, GLE1, GMNN, GNB1L, GRSF1, GSTO1, GTF2E2, GTF2H5, HDAC2, HMGB2, HMGN1, HMGN3, HNRNPD, HNRNPDL, IFNAR1, IL17D, KIF23, LBR, LIPT1, LRRC8C, LTO1, MAD2L1, MCM2, MCM4, MCM5, MED17, MED22, MKI67, MND1, MSH2, MTAP, MTHFS, NASP, NEK2, NFYC, NOP58, NSFL1C, NUP93, OGA, ORC6, PARP1, PCLO, PCNA, PCTP, PDSS1, PEPD, PHB2, PITX2, PLK1, POLD3, PSMA3, PSMC3IP, PSMD12, PSMD3, PTGR1, PTTG1, RAP1B, RBBP5, RBMX, REPS2, RFK, RIPPLY2, RPA3, RRM2, SAMM50, SNRPB, SOX7, SOX8, SRRM1, SRSF3, STRBP, STXBP3, SUMO2, TAF12, TARDBP, TBX18, TCF21, TCP1, TDG, TFAM, THBS4, TJP1, TMEFF1, TOMM22, TP53BP1, TPK1, TRA2B, TSR1, U2AF1, UQCRC2, USPL1
Column: pone.0015504.s005.xls-PE_c1-Unnamed_1
Caption: Wnt signaling. A table with concept analyses for all 6 clusters is available in **Table S2**  Concepts Summary. Concept analysis summary tables for the individual gene lists described. The analyses on the PE Kmean clustering (PE_c1-7), PE-Epi divergence (div_c1-6) and the overlap between PE_c3 and div_c2 (overlap_cPE_c3_div_c2) are described in separate Tab-sheets. Genes with overlapping concept profiles are grouped in sub-clusters indicated in the sc-N format in column1. Individual genes present in the specific list are indicated by gene symbol and their associated concept-identifiers in columns B and C, respectively. Column E describes the top concepts that underlie the clustering of the genes in column B, with their associated concept-identifiers (column F) and the individual contributions (column G) to the clustering. Only concepts with a contribution above 1% are listed.(XLS)  Click here for additional data file

Genes (195): ACVR1, ACVR2B, ADAMTS6, AHCY, AHSA1, AIFM2, AKT1, ALAS2, ALCAM, ANGPTL1, AREG, ASAP1, AURKA, BAK1, BCL11B, BLM, BRD2, BRD3, BRD7, BUB1B, CASP10, CASP8, CBR1, CBS, CCNB1, CCNB2, CCT4, CCT5, CCT6A, CCT8, CD151, CD55, CDC20, CDC6, CDC7, CDH1, CDH5, CDKN2A, CDKN2B, CDT1, CFLAR, CKS2, CNDP2, COL4A5, COL4A6, COP1, COPS8, CPOX, CPQ, CRMP1, CTBP1, CTNNB1, DACH1, DCK, DCTD, DDX5, DDX56, DICER1, DMC1, DNAJB1, DNAJC3, EBI3, EGFR, EIF1, EIF3A, EPHA1, ERBB2, ERCC3, ERH, EXO1, F11R, FABP6, FABP7, FADD, FANCG, FBL, FHIT, GAR1, GATA4, GATA6, GMNN, GNE, GRSF1, GTF2E1, GTF2E2, GTF2F1, GTF2F2, HDAC1, HDAC2, HMGA1, HMGB1, HMGB2, HMGN1, HMGN3, HNRNPD, HNRNPDL, HSP90AB1, HSPA8, IL27, IRF9, KIF23, LAP3, MAD2L1, MAT1A, MCM2, MCM4, MCM5, MCM7, MESP2, MKI67, MLH1, MND1, MSH2, MTAP, MTX1, NCOA6, NEK2, NKX2-5, NOLC1, NR2F1, NUP153, NUP155, NUP210, OCLN, OGDH, P4HB, PARP1, PDP1, PEPD, PHB2, PITX2, PLK1, PLTP, PMS2, PREP, PSMA6, PSMB10, PSMB9, PSMC3IP, PSMD3, PTGES3, PTTG1, RAD51, RALGDS, RAP1GDS1, RBMX, RO60, RRM1, RRM2, RRM2B, SLC2A4, SMN1, SNRPN, SOCS6, SOX17, SOX18, SOX7, SOX8, SPO11, SRSF1, SRSF2, SRSF3, SSB, STAT1, STAT2, STAT4, STIP1, STX4, SUMO1, SURF1, TAF12, TAF6, TAF9, TBX1, TBX6, TCP1, TDG, TFAM, TGFBR1, TJP1, TLX3, TNFRSF1A, TOMM40, TP53BP1, TPK1, TRA2B, TRIM21, TSR1, U2AF1, UBE2T, UNG, VAMP2, VCP, YBX1, ZRANB2
Column: pone.0015504.s005.xls-PE_c1-Unnamed_4

Genes (46): ACAA1, ACSL1, ADCYAP1, ADM, ANKRD1, AVEN, CALM1, CDK2AP1, CISH, CITED4, COL4A2, DDX1, EDNRA, FOXF1, FZD1, GEM, GLIPR2, HSPB1, HSPB7, ICA1, IGFBP7, IL13RA2, ILK, LASP1, LIFR, MAP2K3, MAPKAPK2, MARK1, MYL1, MYL2, MYL3, MYL9, MYLK, MYOZ2, NDE1, PDGFB, PLN, SGCB, SH3KBP1, SOCS1, SSPN, STC2, TACC1, TIMP3, TPM1, TWIST2
Column: pone.0015504.s005.xls-PE_c2-Unnamed_1

Genes (67): ACAA1, ACSL1, ADM, ANKRD1, CADM1, CALCA, CD46, CISH, CST9L, DDX56, DISC1, DYSF, EDN1, EDNRA, EDNRB, FZD1, FZD2, GRAP2, GUK1, HSPB1, HSPB2, HSPB8, ICA1, IGFBP7, IL4, ILK, JAK2, LASP1, LIF, MAP2, MAP2K3, MAPK14, MAPKAPK2, MLF2, MYF5, MYL1, MYL11, MYL2, MYL3, MYL9, MYLK, MYOD1, NDEL1, NEB, NECTIN1, NTN4, OSM, PLN, PPARA, RNF123, SCP2, SFRP4, SGCB, SGCD, SOCS1, SOCS3, STAT3, STAT6, STC2, TACC3, TFAP2A, TIMP3, TPM1, TWIST2, WNT2, WNT5A, WNT7B
Column: pone.0015504.s005.xls-PE_c2-Unnamed_4

Genes (96): ACAT2, ACE, ADAP1, AIF1L, ALDH1A2, AP2B1, APOBEC2, AQP9, ARID1A, ARL3, ATP1A1, B3GLCT, BAP1, BCAR1, BCHE, BDH1, BMP2, BPGM, CACYBP, CBX1, CDC27, CDCA3, CDH2, CELF2, CETN2, CFC1, CNR1, CSTF1, DHCR24, DNAJA1, DRD3, EEF1B2, ELOVL6, FERMT1, FGF12, FHL2, FOXP2, GLUL, GRB2, GRID2, HAPLN1, HIPK2, HMGB1, HNRNPDL, HNRNPK, HSBP1, HSP90AB1, HSPD1, IMPA1, JARID2, KHDRBS3, KPNA3, LAMA4, LHX9, LMO4, LSM4, LSS, MED6, MGMT, MLF1, MMAB, MORF4L1, NACA, NCALD, NR0B1, NXT2, PASK, PEBP1, PSMD9, PTPRK, PTPRO, PVALB, RNMT, RPS6KA1, RTCA, SF3B1, SFRP2, SH3GL3, SLC35A1, SLC6A6, SMAD6, SMYD1, SPOCK3, SQLE, SRPK2, STMN1, TBL1X, TESC, TMOD1, TNN, UBE2T, USP3, WIF1, XRCC3, YWHAE, YWHAZ
Column: pone.0015504.s005.xls-PE_c3-Unnamed_1

Genes (150): ABHD5, ACTR2, ACVR2A, ADD1, AHR, AKR1B10, ANXA1, ANXA2, ASPH, ASS1, B3GNT2, BAG2, BAG3, BCL6, BDNF, BMPER, BTG2, CACNA2D1, CBLB, CCL4, CCN1, CCN2, CCN4, CD44, CD59, CHST6, CLEC3B, CLIC4, COL1A2, COL3A1, COL6A2, COTL1, CSRP3, CTDSPL, CXCL8, DCN, DHODH, DIO2, DNAJB9, DUSP10, DYNC1I2, ECI2, ECM2, EGR1, ELOVL1, EMILIN2, EMP1, EMP2, ENO2, EVL, F2RL1, FBLN1, FERD3L, FGF2, FKBP6, FYN, GATA6, GJA1, GLRX, GPC4, GPX7, GULP1, HDGFL3, HERPUD1, IL1R1, IL6, INHBA, INSIG2, LFNG, LGALS1, LIF, LMAN1, LMCD1, LRPAP1, LUM, LY75, MAFK, MUSTN1, MYH9, MYO1C, MYOM2, NCS1, NDEL1, NDRG1, NEURL1, NHLH1, NTN4, NUCB2, P3H1, P4HA1, P4HA2, PALLD, PCOLCE2, PDGFA, PDLIM1, PDPN, PGRMC1, PLA2G4A, PLK2, PLOD1, PLSCR1, PLXNB2, PPA1, PPIB, PPIC, PRDX4, PSAT1, PTEN, PTGFR, PTX3, RAB11A, RAB23, RARRES1, RDX, REEP5, RHOQ, RHOT1, ROBO1, ROCK1, RTN4, S100A11, SARDH, SDF4, SERPINE2, SERPINH1, SHROOM3, SLC2A10, SLC2A3, SLC30A6, SLC6A15, SLC7A3, SLMAP, SPON1, SPRED1, SYNM, TBL1XR1, TCF12, TGFB3, TGFBR1, THY1, TNFRSF6B, TNFSF10, TSHZ2, TSPO, TUBD1, VDAC1, VEGFA, VIPR2, VTN, YARS1
Column: pone.0015504.s005.xls-PE_c4-Unnamed_1

Genes (182): ACTR2, ACVR1, AHR, ANXA1, ANXA2, ASS1, ATF6, BAG1, BAG2, BCL6, BDNF, BGN, BMP1, BMPR2, CACNA2D2, CBL, CCN1, CCN2, CCN4, CD44, CDKN1A, CHST6, CLEC3B, CLIC4, COL1A1, COL1A2, COL3A1, COL6A1, COL6A2, COL6A3, COTL1, CRIP3, CRTAP, CSRP2, CSRP3, CTDSPL, CTTN, CXCL8, DCC, DCN, DUSP5, ECM2, EFEMP1, EGR1, EMP1, EMP2, EMP3, ENO2, ESRRB, F2RL1, FBLN1, FBN1, FGF2, FHL2, FMOD, GATA4, GATA6, GCNT2, GFAP, GJA1, GJB2, GLRX, GPC3, GPC4, HDGFL3, HSPA5, IER2, IL1B, IL1R1, IL6, INHBA, INHBB, JAG1, LFNG, LGALS1, LIF, LIPE, LMAN1, LMCD1, LMO4, LPP, LRP1, LRP8, LRPAP1, LUM, LYL1, MCFD2, MSN, MUSTN1, MYH9, MYO1C, MYOM1, MYOM2, NCS1, NDRG1, NEO1, NGFR, NTF3, NTN1, NTN4, P3H1, P4HA1, P4HA2, PCOLCE, PCOLCE2, PDGFA, PDGFB, PDGFC, PDGFRB, PDLIM5, PDPN, PIN1, PLA2G4A, PLAAT4, PLAT, PLAU, PLAUR, PLG, PLOD1, PLOD2, PLSCR1, PPIB, PPIG, PSAT1, PTEN, PTGDS, PXMP2, RAB11A, RBP1, RDX, RHOJ, RHOQ, ROBO1, ROBO2, ROCK2, RTN1, RTN4, S100A10, S100A11, SCAP, SERPINA7, SERPINE1, SERPINE2, SERPINH1, SHROOM3, SLC2A1, SLC2A11, SLC2A4, SLC7A2, SLC7A3, SLIT1, SLIT2, SLIT3, SMAD2, SPON1, SPRED1, SPRED2, SREBF1, TAL1, TBL1XR1, TGFB1, TGFB2, TGFB3, TGFBR1, TGFBR2, THRA, TNF, TNFSF10, TP53, TPO, TRRAP, TSPO, UNC5A, VASP, VDAC1, VEGFA, VIPR2, VTN, XBP1, YARS1, YARS2, YWHAZ
Column: pone.0015504.s005.xls-PE_c4-Unnamed_4

Genes (90): ADAMTS6, ADAMTSL1, AKR1D1, ALB, ALDOB, ALG5, ASNS, ASPN, BIRC2, CALM1, CAV2, CBFB, CD47, CD82, CDO1, CH25H, CNTN4, CREB3L2, CTDP1, CTH, CTNNA2, CTSA, CTSB, CTSC, CTSV, CXCL14, DCLRE1A, DKK3, DPYSL3, EIF5B, ELL, EPRS1, ERO1A, FABP1, FAP, FAS, FGF10, FOXD1, FRZB, FZD2, FZD7, GALNT1, GFRA1, GPD1, GUSB, GYG1, HEY2, HPCA, HPCAL1, IL18, IRF2, LDHA, LECT2, LRP2, MAP3K7CL, MAT1A, ME1, MKX, MMP9, MTNR1A, MXD1, MXD4, MYCBP2, NEDD9, NELL2, PAPSS2, PLEK2, PLS3, PROS1, PRRX2, PTPN2, RAB31, RAC2, RASD1, RGS20, SCFD1, SEMA3D, SERPINF1, SLA, SLC30A5, SLC34A1, SOX11, STMN3, TFPI2, TM4SF4, TNFRSF11B, TNNI2, TPST1, USP18, VSNL1
Column: pone.0015504.s005.xls-PE_c5-Unnamed_1

Genes (112): ADAMTS1, ADAMTSL1, AFP, ALB, ALDOA, ALDOB, ASPN, BIRC2, BIRC3, CALM1, CAV1, CBS, CD37, CD40, CD47, CD81, CD82, CDO1, CREB3L2, CRMP1, CTH, CTNNB1, CTSA, CTSB, CTSC, CTSL, CTSV, CXCL14, CYP27A1, DCLRE1A, DDIT3, DKK1, DKK3, DNAAF2, DPP4, ESRRA, FAS, FASLG, FGF7, FRZB, FZD1, FZD2, FZD5, FZD7, GALNT1, GATA4, GATA6, GDNF, GFRA1, GYG1, HEY1, HPCA, HPCAL1, IER2, IL18, IRF1, IRF2, IRF9, KMT2A, LDHA, LDHB, LRP2, MAT1A, MAX, ME1, MMP9, MXD1, MXD3, MXD4, MYC, NELL2, NFKB1, NOTCH1, NOTCH4, NPEPPS, NRP1, NRP2, PLS3, PROS1, PRRX1, RAC1, RAC2, RASD1, RCVRN, RET, RORA, RUNX1, RUNX2, SEMA3A, SEMA3F, SERPINF1, SFRP1, SFRP2, SLA, SLC34A1, SLIT2, STAT1, STMN2, STX4, STX5, STXBP3, SULT2A1, TFPI2, TM4SF4, TNF, TNFRSF11B, TNFSF10, TNFSF11, UPK1B, USP18, VSNL1, XIAP
Column: pone.0015504.s005.xls-PE_c5-Unnamed_4

Genes (82): ACTA2, ACTR1A, ANXA5, ANXA7, APP, ARL6IP5, ARPC1B, ATF4, ATL1, BTG1, CARHSP1, CCND2, CCNG1, CD69, CD99, CDC42BPA, CKAP4, COL1A2, COL2A1, COTL1, CREB3L2, CSNK1A1, CSRP1, DEGS1, DNAJB4, DNAJB6, EDEM1, EXOC3, FBN1, FHL5, FTH1, GFPT1, IDH1, ITM2A, KLF3, KLF6, LGMN, LPL, MMP2, MMP23B, MYCBP2, MYH9, MYO9B, NF1, NMT2, NPC2, OAT, OSTF1, P4HB, PABPC1, PCSK6, PDE6D, PDLIM5, PLIN2, PLOD2, PNRC1, PTP4A1, RAB6A, RAB9A, RAP1A, SAR1B, SCD5, SEC23A, SELENOS, SERINC1, SKP1, SLC16A1, SLC17A5, SOCS5, SPARC, SPART, ST7L, TBX19, TGFB3, TIPARP, TOR1B, TPM1, TPPP, UBE3C, XBP1, YIPF4, YIPF5
Column: pone.0015504.s005.xls-PE_c6-Unnamed_1

Genes (24): ACOT13, ATP6V1E1, CCNA2, CSNK1E, DLGAP1, EAF2, ERP29, GORASP1, GPR37, GUK1, HEXB, ID4, IDS, IGFBP2, LACTB, LGALS3, MKKS, NDUFC2, NUP42, OXSM, PAFAH1B1, PDCD6, PLPP1, SLC16A3
Column: pone.0015504.s005.xls-PE_c7-Unnamed_1

Genes (28): ABCB10, ATRX, BHMT, BIRC2, C1QA, CAV2, CCL3L3, CD55, CNTN4, FABP5, H1-0, HEBP1, IFI30, IFRD1, ITGB2, ITM2A, LGALS3, NFKBIA, PRRX1, RASSF2, RHAG, RHD, SMC2, TMEM14C, TMEM183A, TNNI2, TOP2A, TRIM27
Column: pone.0015504.s005.xls-div_c1-Unnamed_1

Genes (39): ABCB10, ANXA2, APLP2, APP, BIRC2, BIRC3, CAV1, CAV2, CCL2, CCL3L3, CD55, CD59, CHD4, CRABP2, DNMT3B, ENO1, ERBB2, HFM1, ICAM1, ITGAM, ITGB2, LGALS3, NFKBIA, PML, PRDX6, PRRX2, RAD54L, RASSF2, RHAG, RHCE, RHD, SEC14L2, SMARCA4, SMC3, SPP1, TAP1, TAP2, TNF, TOP2A
Column: pone.0015504.s005.xls-div_c1-Unnamed_5

Genes (27): ACE, AIF1L, ALDH1A2, AQP9, BCHE, CA10, CCND1, CDH2, CRMP1, DACH1, DUSP6, FAIM2, GRB2, IGSF11, LAMA4, LHX9, LTF, NEIL2, PTN, PVALB, RAMP3, RSPO3, TCF21, TGFB2, TLL1, TMEFF2, WIF1
Column: pone.0015504.s005.xls-div_c2-Unnamed_1

Genes (26): AADAC, ACVR2A, AKR1B10, AKR1D1, ANXA1, APP, C1S, CDC42BPB, COL3A1, CXCL8, DCN, EMILIN2, FGFBP1, FST, GCHFR, GJA1, GLRX, LDHA, LUM, NEURL1, PABPC1, PLSCR1, PRRX2, PTX3, SERPINF1, UFM1
Column: pone.0015504.s005.xls-div_c3-Unnamed_1

Genes (16): AQP1, BCL2L15, CD9, CRIP2, CYP24A1, GATA6, HBE1, HBG2, HBZ, INSR, KLF5, PLPP3, SCN2A, SERPINB5, TGM4, TNPO3
Column: pone.0015504.s005.xls-div_c4-Unnamed_1

Genes (26): CD36, CEBPB, CYP27A1, GATA3, GATA4, HBA2, HBB, HBD, HBE1, HBG1, HBG2, HBZ, HESX1, KLF4, KRT13, KRT14, KRT18, KRT19, MYOCD, NANOG, NKX2-5, NR1I2, POU5F1, PSIP1, SERPINB5, SRF
Column: pone.0015504.s005.xls-div_c4-Unnamed_5

Genes (21): ACTA1, AMIGO2, AOC3, ATP1B1, ATP2B2, DCBLD2, DUSP26, FRZB, IL13RA2, MYL4, PDIA3, PKP2, PPM1E, RRAD, SCD5, SETDB1, SMPX, TNNI1, TNRC6A, TTR, UCHL1
Column: pone.0015504.s005.xls-div_c5-Unnamed_1

Genes (9): ANKRD1, COL4A2, CSRP3, FKBP6, HSPB7, IGFBP7, INHBA, MYOM2, PCSK6
Column: pone.0015504.s005.xls-div_c6-Unnamed_1

Genes (1140): AADACL2, AATF, ABCB10, ABHD5, ACAA1, ACAT2, ACE, ACOT13, ACSL1, ACTA1, ACTA2, ACTBL2, ACTR1A, ACTR2, ACVR2A, ACVR2B, ADAMTS17, ADAMTS6, ADAMTSL1, ADAP1, ADCYAP1, ADD1, ADGRD1, ADI1, ADM, AGRN, AHCY, AHR, AIF1L, AIFM2, AK5, AKR1B10, AKR1D1, ALAS1, ALB, ALCAM, ALDH1A2, ALDOB, ALG11, ALG5, ALMS1, ALPK2, ALPK3, AMER1, AMIGO2, AMN1, ANGPTL1, ANKRD1, ANXA1, ANXA2, ANXA5, ANXA7, AOC3, AP1S2, AP2B1, AP3B2, APCDD1, APCDD1L, APMAP, APOBEC2, APOO, APP, AQP1, AQP9, ARAP3, AREG, ARFGAP3, ARID1A, ARL2BP, ARL3, ARL5B, ARL6IP5, ARPC1A, ARPC1B, ARRDC2, ARSJ, ASB14, ASB9, ASNS, ASPH, ASPN, ASS1, ATF4, ATL1, ATP1A1, ATP1B1, ATP2B2, ATP5F1A, ATP5PD, ATP5PF, ATP6AP2, ATP6V0E1, ATP6V1E1, ATP6V1G1, ATP8A2, ATRX, AURKA, AVEN, B3GLCT, B3GNT2, B3GNT4, BABAM2, BAG2, BAG3, BAP1, BAZ2B, BCAR1, BCAS2, BCHE, BCL2L15, BCL6, BDH1, BDNF, BHMT, BIRC2, BKGD, BLM, BLMH, BMP2, BMPER, BPGM, BPNT2, BRD3, BRD7, BTG1, BTG2, C17orf67, C1QA, C1QBP, C1QTNF2, C1S, C21orf91, C4A, C5orf15, C6orf62, CA10, CA2, CACNA2D1, CACYBP, CADM2, CALD1, CALM1, CAMK2D, CAPRIN2, CARHSP1, CAV2, CBFB, CBLB, CBLL1, CBR1, CBX1, CCDC13, CCDC167, CCDC80, CCDC92, CCL4, CCN1, CCN2, CCN4, CCNA2, CCNB2, CCND1, CCND2, CCNG1, CCNL2, CCT4, CCT5, CCT6A, CCT8, CD151, CD44, CD47, CD55, CD59, CD69, CD82, CD9, CD99, CD99L2, CDC16, CDC27, CDC42BPA, CDC42BPB, CDCA3, CDH2, CDH5, CDIP1, CDK2AP1, CDKN2AIP, CDO1, CELF2, CENPL, CENPP, CENPT, CENPV, CETN2, CFC1, CH25H, CHCHD1, CHODL, CHST6, CHST8, CIB3, CISH, CITED4, CKAP4, CKS2, CLBA1, CLEC3B, CLIC4, CLINT1, CMBL, CMSS1, CNDP2, CNIH1, CNOT11, CNR1, CNTN4, COIL, COL12A1, COL1A2, COL2A1, COL3A1, COL4A2, COL4A5, COL4A6, COL5A2, COL6A2, COLEC12, COMMD5, COPB2, COPS3, COQ5, COQ7, CORO1C, COTL1, CPB1, CPEB2, CPM, CPNE8, CPOX, CPSF6, CREB3L2, CRIP2, CRLS1, CRMP1, CSNK1A1, CSNK1E, CSRP1, CSRP3, CSTF1, CTBP2, CTDP1, CTDSPL, CTH, CTHRC1, CTNNA2, CTNNB1, CTSA, CTSB, CTSC, CTSV, CTSZ, CXCL14, CXCL8, CYB5D2, CYP24A1, CYRIA, DACH1, DAP, DAZAP1, DBNDD2, DCAF5, DCAF7, DCBLD2, DCLRE1A, DCN, DCTD, DDR2, DDX1, DDX17, DDX19B, DDX4, DEGS1, DEPDC5, DEPDC7, DGKZ, DHCR24, DHODH, DHRS3, DIMT1, DIO2, DKC1, DKK3, DLGAP1, DNAJA1, DNAJA2, DNAJB12, DNAJB14, DNAJB4, DNAJB6, DNAJB9, DPYSL3, DRD3, DROSHA, DTL, DUS3L, DUSP10, DUSP26, DUSP6, DYNC1I2, EAF2, ECHDC2, ECI2, ECM2, EDEM1, EDNRA, EEF1B2, EGFL6, EGR1, EHD3, EIF3H, EIF5, EIF5B, EIPR1, ELFN1, ELL, ELOVL1, ELOVL6, ELOVL7, EMC3, EMILIN2, EMP1, EMP2, ENO2, ENOX1, ENTREP1, EPB41L3, EPHA5, EPRS1, ERH, ERO1A, ERP29, ETV4, EVL, EXO1, EXOC3, EXOC4, EXOSC3, F2RL1, F3, FABP1, FABP5, FABP6, FABP7, FAIM2, FAM20C, FAM3C, FAM53A, FANCG, FAP, FARSB, FAS, FBLN1, FBN1, FBXL22, FBXL8, FBXO34, FBXW5, FERD3L, FERMT1, FGF10, FGF12, FGF2, FGFBP1, FGG, FGGY, FGL1, FHIT, FHL2, FHL5, FIBIN, FIGNL1, FKBP15, FKBP4, FKBP6, FKBP7, FKBP9, FLRT3, FNDC1, FOXF1, FOXG1, FOXP2, FRZB, FST, FTH1, FXYD6, FYN, FZD1, FZD2, FZD7, GALE, GALM, GALNT1, GALNT11, GALNT17, GALNT5, GAPVD1, GAR1, GAS6, GASK1B, GATA5, GATA6, GCHFR, GCSH, GEM, GFPT1, GFRA1, GINM1, GJA1, GK5, GKAP1, GLE1, GLIPR2, GLRX, GLT8D1, GLT8D2, GLUL, GMNN, GNB1L, GNG10, GNG2, GOLGA7, GORASP1, GPC4, GPD1, GPR137B, GPR153, GPR37, GPX7, GRB2, GRID2, GRIN3A, GRSF1, GSTA3, GSTO1, GTF2E2, GTF2H5, GUK1, GULP1, GUSB, GYG1, H1-0, H1-8, HACD1, HACD2, HAPLN1, HBA1, HBB, HBG2, HBZ, HDAC2, HDAC7, HDGFL3, HEATR1, HEBP1, HEMGN, HEMK2, HERPUD1, HEXB, HEY2, HIPK2, HMGB1, HMGB2, HMGN1, HMGN2, HMGN3, HNRNPA3, HNRNPD, HNRNPDL, HNRNPH3, HNRNPK, HOPX, HPCA, HPCAL1, HS6ST1, HSBP1, HSP90AB1, HSPA1A, HSPB1, HSPB7, HSPD1, IAH1, IARS1, ICA1, ID4, IDH1, IDS, IFNAR1, IFNAR2, IFRD1, IFT80, IGFBP2, IGFBP7, IGSF11, IKBIP, IL13RA2, IL17D, IL18, IL1R1, IL6, ILK, IMPA1, INHBA, INSIG2, INSR, INTS14, INTS7, IRF2, ITGA9, ITGB2, ITM2A, IVNS1ABP, JARID2, KANK4, KAT2B, KCNE4, KCNG4, KCTD1, KDELR2, KDELR3, KHDC4, KHDRBS3, KIAA0232, KIAA0319L, KIF23, KLF3, KLF5, KLF6, KLHL2, KLHL3, KLHL32, KPNA3, KRT19, LACTB, LAMA4, LARGE1, LASP1, LBH, LBR, LDAH, LDB2, LDHA, LECT2, LEPROT, LEPROTL1, LFNG, LGALS1, LGALS3, LGMN, LHFPL2, LHX9, LIF, LIFR, LIMD2, LIPT1, LMAN1, LMCD1, LMO4, LONP2, LPIN2, LPL, LRIG3, LRP2, LRPAP1, LRRC17, LRRC32, LRRC40, LRRC59, LRRC8C, LSM4, LSM5, LSM6, LSM8, LSS, LTF, LTO1, LUC7L2, LUM, LY75, MAD2L1, MAFF, MAFK, MALRD1, MAP1A, MAP1LC3C, MAP2K3, MAP3K7CL, MAPKAPK2, MARK1, MAT1A, MB, MCM2, MCM4, MCM5, MCMBP, MCUB, MDM2, ME1, MED17, MED22, MED6, METTL9, MEX3A, MFSD1, MGMT, MGP, MICOS10, MIMS2, MIS18A, MKI67, MKKS, MKX, MLEC, MLF1, MMAB, MMGT1, MMP2, MMP23B, MMP9, MND1, MORF4L1, MOXD1, MRPL15, MRPL58, MRPS25, MSH2, MTAP, MTHFS, MTMR7, MTMR9, MTNR1A, MTRF1L, MUSTN1, MXD1, MXD4, MXRA5, MXRA7, MXRA8, MYCBP2, MYH7B, MYH9, MYL1, MYL10, MYL2, MYL3, MYL4, MYL9, MYLK, MYO1C, MYO9B, MYOM2, MYOZ2, NAA30, NACA, NASP, NCALD, NCS1, NDC80, NDE1, NDEL1, NDRG1, NDUFC2, NEDD9, NEIL2, NEK2, NELL2, NEURL1, NF1, NFIA, NFKBIA, NFYC, NHLH1, NINJ2, NIPAL3, NKAIN4, NKIRAS1, NMT2, NOL7, NOP58, NPC2, NPPC, NPRL3, NR0B1, NR1D2, NRBP2, NREP, NSFL1C, NT5C1B, NTN4, NUAK1, NUB1, NUBPL, NUCB2, NUDT7, NUP42, NUP58, NUP93, NUS1, NXT2, OAT, OGA, OLFML2B, OLFML3, ORC6, OSGEPL1, OSTF1, OSTN, OXSM, P3H1, P4HA1, P4HA2, P4HB, PABPC1, PAFAH1B1, PALLD, PALM2AKAP2, PAPSS2, PAQR3, PARP1, PASK, PBRM1, PCBD2, PCLO, PCMTD1, PCNA, PCNP, PCOLCE2, PCSK6, PCTP, PDCD6, PDE6D, PDGFA, PDGFB, PDGFC, PDGFD, PDHA1, PDIA3, PDLIM1, PDLIM4, PDLIM5, PDPN, PDSS1, PEBP1, PEDS1-UBE2V1, PEPD, PFKP, PGAM1, PGRMC1, PHB2, PHTF2, PID1, PIP4P2, PITX2, PKP2, PLA2G4A, PLAGL1, PLEK2, PLIN2, PLK1, PLK2, PLN, PLOD1, PLOD2, PLPP1, PLPP3, PLS3, PLSCR1, PLXDC2, PLXNA1, PLXNB2, PMP22, PNRC1, POGLUT3, POLB, POLD3, POPDC1, POSTN, PPA1, PPA2, PPIB, PPIC, PPM1E, PPP1R1C, PPP4R3B, PPT1, PRDX4, PRIM1, PROS1, PRR5, PRRX1, PRRX2, PSAP, PSAT1, PSMA3, PSMC3IP, PSMD10, PSMD12, PSMD3, PSMD9, PTEN, PTGFR, PTGR1, PTGR3, PTN, PTP4A1, PTPN2, PTPRK, PTPRO, PTTG1, PTX3, PUM3, PVALB, PXDN, PYCR2, QRICH1, RAB11A, RAB23, RAB31, RAB3GAP2, RAB6A, RAB7A, RAB8A, RAB9A, RAC2, RAD54B, RALGPS2, RAMP3, RAP1A, RAP1B, RARRES1, RASD1, RASL11B, RASSF2, RASSF3, RBBP5, RBM12B, RBM22, RBM24, RBMX, RCSD1, RDX, REEP5, REPS2, RESF1, RETREG3, RFESD, RFK, RFTN1, RGS20, RHAG, RHBG, RHD, RHEB, RHOBTB3, RHOQ, RHOT1, RIC3, RILPL1, RILPL2, RIPPLY2, RNASEH1, RNASEH2B, RNF103, RNF13, RNF130, RNF149, RNFT1, RNMT, ROBO1, ROCK1, RPA3, RPIA, RPL31, RPL37A, RPL7L1, RPS27L, RPS6KA1, RPS6KL1, RRAD, RRM2, RRP15, RSPO3, RSRC1, RSRC2, RTCA, RTN4, S100A11, SAMD10, SAMD4A, SAMM50, SAR1B, SARAF, SARDH, SCD5, SCFD1, SCRN1, SDC2, SDF4, SEC11C, SEC23A, SELENOS, SEMA3D, SERINC1, SERPINB5, SERPINE2, SERPINF1, SERPINH1, SETD6, SETDB1, SF3B1, SFRP2, SFXN1, SGCB, SGCE, SH3GL3, SH3KBP1, SHROOM3, SIRT6, SIVA1, SKIC8, SKP1, SLA, SLC16A1, SLC16A3, SLC17A5, SLC17A9, SLC18B1, SLC25A6, SLC2A10, SLC2A3, SLC30A5, SLC30A6, SLC34A1, SLC35A1, SLC35E3, SLC41A2, SLC46A2, SLC67A2, SLC6A15, SLC6A6, SLC7A3, SLC9B2, SLITRK2, SLMAP, SMAD6, SMC2, SMIM14, SMIM8, SMPX, SMYD1, SNRNP40, SNRPB, SNX7, SOCS1, SOCS5, SOD3, SOWAHC, SOX11, SOX7, SOX8, SPARC, SPART, SPATA17, SPOCK3, SPON1, SPON2, SPRED1, SQLE, SRPK2, SRRM1, SRSF3, SRSF7, SS18L2, SSPN, SSR3, ST6GALNAC4, ST7L, STC2, STK17B, STK38L, STMN1, STMN3, STRBP, STXBP3, SUMO2, SURF4, SYAP1, SYDE2, SYNM, SYT12, TACC1, TAF12, TARDBP, TARS3, TBC1D15, TBL1X, TBL1XR1, TBX18, TBX19, TCF12, TCF21, TCOF1, TCP1, TDG, TDRD3, TECRL, TESC, TFAM, TFPI2, TGFB2, TGFB3, TGFBI, TGFBR1, TGM4, THAP5, THBS4, THRAP3, THUMPD3, THY1, TICRR, TIMP3, TIPARP, TIPE1, TJP1, TLL1, TM4SF4, TM6SF1, TMEFF1, TMEFF2, TMEM126A, TMEM132B, TMEM14C, TMEM171, TMEM200A, TMEM222, TMEM263, TMEM45A, TMEM50A, TMEM64, TMEM9B, TMOD1, TMOD4, TMT1A, TNFRSF11B, TNFRSF6B, TNFSF10, TNN, TNNI1, TNNI2, TNPO3, TNRC6A, TNS1, TOMM22, TOP2A, TOR1B, TOR4A, TP53BP1, TPK1, TPM1, TPPP, TPST1, TRA2B, TRIM27, TRIM35, TRIM37, TRIP13, TSHZ2, TSPAN9, TSPO, TSR1, TTC4, TTC9, TTLL4, TTR, TUBD1, TWIST2, TXNDC11, TXNDC15, U2AF1, UBE2T, UBE3C, UCHL1, UFM1, ULK4, UNC50, UPK1B, UPP2, UQCRC2, USO1, USP18, USP3, USPL1, VCAN, VDAC1, VEGFA, VIP, VIPR2, VKORC1L1, VSNL1, VSTM4, VTN, WASF3, WDR86, WDSUB1, WDTC1, WIF1, WIPI1, WLS, WSB1, WWC3, XBP1, XRCC3, YARS1, YIPF4, YIPF5, YIPF6, YPEL2, YWHAE, YWHAZ, ZDHHC14, ZDHHC9, ZFAND2A, ZFAND5, ZFP92, ZNF326, ZNF704, ZNF804A, ZNF831, ZSWIM7
Column: pone.0015504.s004.xls-Sheet1-Unnamed_6
Caption: is not possible. A list with all differentially expressed genes is available in the **Table S1**  Differentially expressed genes. Differentially-expressed genes for all analyses. Values represent log2 expression levels. The Kmeans clusters to which a gene belongs are indicated in the last two columns.(XLS)  Click here for additional data file

Paper: PMC3001492
